Paper: PMC11525134
Source: Rummagene, which extracts columns of genes from supplementary tables. Genes are given as human symbols even where the study used another organism, and not in the table's order.

Column: mmc2.xlsx-EV-Gene_Symbol
Genes (430): EIF3D, KHDRBS1, RPS25, TDRD3, RPS15A, HNRNPL, RPS24, RPL29, NFX1, RPL7, NPM1, MCM5, RAMAC, PCBP3, ZFR, MRPS12, RBM8A, RPN1, PURA, FOXF2, FAM168B, NUFIP2, SEC13, NONO, C3, IGF2BP2, HRNR, ALKBH5, FBXO11, SRSF8, SFPQ, SF3B5, SLC22A6, ADAR, NCBP2, RPL23, ELAVL1, PPIG, DNTTIP2, RBM39, THRAP3, RPL24, RBM6, SRRM2, SRSF6, HNRNPA0, TRIM28, SLC25A3, RPS27, XRN2, RPL18A, FIP1L1, CNN3, RPL11, SEC16A, SNRPD2, CASC3, RPS11, RPL19, RPL18, RPS6, RPL31, RBM17, RPS15, PEX12, ZIC2, MRPS21, RPL26, FXR2, LUC7L2, HNRNPM, RPS29, KLF4, GYS1, SF3B1, HNRNPH2, PKP2, BUB3, FMR1, RNF138, SF3B3, ATXN2, CHD2, ZNF326, RPL22, BCLAF1, KLF12, AP2A1, OTX1, RPS3, CPSF2, CLK3, ZNF24, NIFK, H1-0, FLG2, PABPC1, HSPA1B, H1-3, ACIN1, RPS8, PPIL1, HNRNPUL1, STAU2, N4BP2, HOXA1, ABCF2, PKHD1, DDX17, SSB, ZNF787, PRC1, CSRP2, CCDC124, FAM168A, TUFM, HNRNPDL, TCEAL4, RPL3, RBM15, MPHOSPH8, PRPF8, MTREX, MCRIP2, SNW1, RSL1D1, TP53, OTUD4, RPS18, SMNDC1, NKAP, ABHD12B, ZNF444, SENP2, RPS13, PINX1, G3BP1, CLK2, TOP3B, NSD1, HNRNPAB, PPP1CA, HOXC8, C1QBP, GNL3, PRL, RPLP2, DDX5, AKAP8L, SRSF10, CTTN, AKAP8, RIPK1, DDX41, RPL38, NES, SENP1, SF1, EGLN1, GAPDH, DUSP11, SRSF9, ZCCHC3, WDR48, TAF15, ALYREF, PHF6, SLC25A5, RACK1, RBFOX2, ZNF569, RPS3A, DSP, ZC3H11B, ILF2, MAZ, PCMT1, TCP1, ZC3HAV1, RPL30, DROSHA, RTCB, HSPD1, ACTB, GH2, RPL17, RBM4B, YTHDC1, PKP4, H1-10, LBR, FAM120A, RBMX, PHF5A, IGLL5, RPL23A, RPL5, FOXC1, RPL34, KLF16, TASOR, SRPK3, CLK4, C22orf39, RPL36, FHL1, RPL12, NCBP1, RPS12, MPG, HSPA5, TRA2B, ATP5F1B, HNRNPR, ELAVL2, RPS20, SON, RPS2, KLHL12, NCOA4, SF3B2, CRIPT, ZSCAN21, HNRNPF, IGF2BP3, HSPA8, MKRN2, RPS5, HSP90AA1, FUBP3, HSPA9, SLBP, RPL14, NUCLEOLIN, ILF3, GFAP, DNAJC9, DHX36, UPF3B, SYNCRIP, ZNF48, ZNF638, BAG2, LARP4B, RPS23, BAG4, DDX3X, WTAP, SNRNP200, RBM7, SF3B6, PRRC2C, RPL27A, LINS1, SCAF1, XRCC5, ZNF30, H2AC20, PNN, CPSF7, RPL35A, RPL28, SCAF11, ZNF354C, IGF2BP1, RPS4X, PITX1, MOV10, HNRNPH1, HNRNPA2B1, EIF4A3, RPS27A, WDR33, ZNF207, YLPM1, ZNF143, U2AF1, SKP1, PPHLN1, RPL7A, SRSF4, RPS14, HNRNPUL2, CLK1, KHSRP, RAI1, BDP1, ZC2HC1A, PABPC4, DDX1, APOE, U2AF2, PABPN1, STAU1, XRCC6, RNPS1, LSM14A, TASOR2, HNRNPC, UBAP2L, RPL37A, TRA2A, ALB, RPS28, HNRNPH3, DDX21, SNRPF, RPLP1, RPS26, ERH, SLC25A6, ATXN2L, RPS19, RPL27, CHERP, EWSR1, ARGLU1, PTBP1, RPL6, ZNF696, SERBP1, TUBB, LSM12, HNRNPU, BLM, ACP1, SUGP2, SNRPD3, ZKSCAN4, DHX30, HNRNPK, TBX1, YWHAE, GPATCH2L, RBM14, HNRNPA1, MATR3, RPL4, ZC3H13, IK, CP, LASP1, GPBP1L1, PRRC2A, CPSF1, DHX15, RPS17, ZC3H14, PRMT1, ZNF501, PDE8B, ZNF106, MSANTD3, VIRMA, DHX9, RPL8, ENO1, SF3A1, DKC1, SAP18, YWHAZ, CIRSR, H2BC21, RPL32, RPL36AL, HNRNPD, LARP1, CAPRIN1, FXR1, RP9, RPS9, RPL15, LUC7L3, RPL21, LARP4, STX4, EEF1A1, RBMXL1, ZNF768, FUS, HOXB6, RPLP0, DGCR8, ATP5F1A, SAFB, MRPS14, YBX1, RPS16, RPL13, UPF1, PRPF19, HNRNPA3, APOC3, HCN2, RPL10A, SRSF7, SRSF1, PHRF1, TUBA1A, RBBP6, DDX6, FBXO5, SLC39A7, EFTUD2, POLDIP3, POU1F1, ZCCHC8, G3BP2, TUBB4B, ZNF630, PGAM5, C1orf35, RBM10, RPL13A, RPL35, YBX3, CDC5L, SNRPA, SRSF3, MAGOH, RPS10, U2SURP, CNBP, HOXA5, RTRAF, PRRC2B, ZSCAN26, MPLKIP, WIPI2, CHTOP

Column: mmc2.xlsx-Flag-USP38-Gene_Symbol
Genes (446): RPL11, HNRNPL, YBX3, BANF1, SNRPA, RPL36AL, RNF114, EIF4A3, RPL4, ZNF326, RPS13, HNRNPUL2, MRPL14, CLK3, TPO, DSP, HOXB6, CTPS1, OTUD4, STAU2, ILF3, RPS15, YWHAE, ZKSCAN4, USP54, MRNIP, PABPC4, RPS2, PRPF8, DHX36, IQSEC2, IGF2BP1, IGF2BP3, RSL1D1, CLPP, TUBA1B, EEF1G, RPS23, HNRNPF, RBM6, HOXA5, GPBP1L1, ZIC2, USP38, SF3B3, RPS28, SRPK3, RPS27A, SEC13, DDX5, SNRPF, RPL13A, H2AC20, DHX9, DROSHA, U2AF1, PRPF19, CSRP2, ALB, NPM1, PPHLN1, BUB3, RPS9, NUDT21, G3BP1, SRSF7, MCM5, APOC3, ZC3H12C, ABCA5, HNRNPH3, MAGOH, NFX1, CASC3, TP53, HNRNPAB, STAU1, SNW1, SKP1, N4BP2, AKAP8, PRKRA, ZNF207, MATR3, TRA2A, UPF1, RPL23, HNRNPD, NCBP2, GATA6, PCNA, HSPA8, OTX1, MPHOSPH8, RPS3A, ZSCAN21, NUFIP2, HNRNPH2, RPL18, CPSF4, ZRANB2, MKRN2, POU1F1, SLC25A11, GTSE1, LBR, SENP2, FHL1, SRRM2, ZNF585B, TUBB4B, ZC2HC1A, KIF23, ARF4, TUBB, HOXC11, HNRNPK, ZNF787, SLC25A6, RPL30, TCF20, GYS1, SEC16A, ABCF2, ACTG2, BCLAF1, THRAP3, RPS14, RPL38, IGLL5, KLF12, KHSRP, CHTOP, RPLP2, RP9, RPS26, ACP1, PUF60, ZNF768, SRSF3, SDE2, LDHC, RPSA, DDX1, H2BC21, DGCR8, RPS15A, SSB, ZC3H14, CLK1, TAF15, RPL17, KLF4, RPL3, PPIL1, RPL23A, RBM15, PITX1, ADAR, RPS11, GPATCH2L, FMR1, ZCCHC8, PGAM5, NONO, ZFP64, RNF138, CPSF2, PKP2, RPL6, EFTUD2, IRS4, RPS24, ERH, NIFK, MYO15A, NEFH, ATAD3B, ACIN1, HNRNPC, RPS25, PDHB, PRRC2B, HACD3, C1orf35, PABPN1, RPL14, BAG2, RPL32, IGFN1, DDX17, RBMX, HNRNPDL, RPL31, DDX3X, CTTN, ATXN2L, RBM8A, FXR2, SRSF12, ZNF696, RPS12, ATXN2, ZNF580, PPP1CA, RPS17, TNRC6B, MYCBP, RPLP1, RNPS1, RPL35A, SENP1, RPN1, SF3B1, RPL18A, RPL28, ELAVL4, U2AF2, FXR1, SERBP1, GPC5, PCDH12, ZNF143, IDI2, PCBP3, RPL34, RPL35, SYNCRIP, ATG5, RBFOX2, LSM12, HSPA1B, EMD, ZNF24, HOXC10, SHB, TUBB2A, SLC25A3, LARP1, NUCLEOLIN, DHX30, RPS6, SF3B6, HNRNPA2B1, TBX1, H1-3, KLF16, ZKSCAN8, LUC7L3, RPL7A, SON, RAMAC, SLC25A5, FUS, FAM120A, KIF14, CPSF6, SUGP2, TOP3B, HSPA9, NDUFS5, N4BP2L2, FBF1, RPL15, MOV10, SRSF6, MYH10, PNN, RPL7, RPS3, FANCM, ZFP2, CHD2, TUFM, PURA, EIF3D, BAG4, DHX15, U2SURP, CIRSR, C1QBP, FBXO5, ZNF638, LSM14A, PARP1, RPS29, HSP90AA1, ATP5F1A, RPL29, SETD4, NCBP1, RPL10A, SNRPB, PHGDH, RPS27, TNRC6A, CLK4, EEF1A1, PABPC1, RPS10, RPS18, RTCB, RTRAF, RPLP0, DDX6, HNRNPR, VIRMA, CCNB3, KHDRBS1, RPL12, HNRNPUL1, TRA2B, SRSF1, PTBP1, FARSA, PRRC2A, POLDIP3, MPLKIP, HNRNPA1, ZNF703, PDE8B, ALKBH5, RPS16, LUC7L2, HSPA5, ALG13, RPL26, CRIPT, SNRPA1, GPBP1, SF1, RPS4X, NDUFA8, UPF3B, ACTB, RPL19, H1-0, SAP18, NES, HNRNPH1, SRSF4, LARP4, SF3B2, PKP4, WDR33, CRACDL, CPSF1, AKAP8L, PHF5A, ELAVL1, RPL27A, MRPS21, DDX41, XRN2, FAM168A, SNRNP200, SAFB, TRAFD1, ZNF444, LASP1, ALYREF, ZNF30, IGF2BP2, PDHA1, PRC1, CHD1, YWHAZ, RPL5, CHERP, PPIA, CNBP, ATP5PO, MTREX, MRPS12, TUBA1C, MRPS14, HRNR, RPL24, ZFR, ZC3H11B, PHF6, H1-10, MAZ, G3BP2, CPEB3, XRCC5, HNRNPM, HNRNPA3, PRDX1, RPL22, MDK, ZC3H18, YLPM1, HOXA1, SF3B5, GAPDH, RPL13, YBX1, GFAP, RBM17, RALY, GNL3, RPL36, DUSP11, RBM39, RPL37A, ZFP37, PPIG, PCMT1, ZC3HAV1, FOXC1, SRSF9, HSD17B10, RBM4, RPL27, CAPRIN1, SLBP, SLC39A7, TASOR, GH2, PRRC2C, RPL8, WDR82, ZSCAN26, RPS5, HNRNPU, EWSR1, DDX21, SNRPD1, ZCCHC3, RPS8, SNRPD2, CCDC124, BUD31, HOXC8, NKAP, RPS19, HNRNPA0, ILF2, WTAP, CP, RAI1, RACK1, ZNF106, RBM14, UBAP2L
